Paper: PMC8203303
Source: Rummagene, which extracts columns of genes from supplementary tables. Genes are given as human symbols even where the study used another organism, and not in the table's order.

Column: ott-14-3687.nxml--Target
Caption: ABI PRISM®7300 instrument (Applied Biosystems, USA). Data were calculated by using 2−ΔΔCT method. Primers (**Table 2**)  Primer Sequences Used for Real-Time qPCR AnalysismiR-210-3pASCL1SIN3AUSF1STAT1YY1β-actinU6
Genes (5): ASCL1, SIN3A, STAT1, USF1, YY1
